Paper: PMC4589105
Source: Rummagene, which extracts columns of genes from supplementary tables. Genes are given as human symbols even where the study used another organism, and not in the table's order.

Column: jir.2014.0171.nxml-Table-Gene
Caption: designed using Primer-BLAST (NCBI), supplied by Life Technologies/Invitrogen and verified by standard curve assessment (**Table 2**)  Primers Used for Quantitative Real-Time Polymerase Chain ReactionUSP18EIF2AK2CYP2E1CXCL10IRF7PBGDHPRT1
Genes (7): HMBS CYP2E1 HPRT1 CXCL10 IRF7 USP18 EIF2AK2
